Paper: PMC11349005
Source: Rummagene, which extracts columns of genes from supplementary tables. Genes are given as human symbols even where the study used another organism, and not in the table's order.

Column: sbae087.nxml-Table_1-Nearest_Gene
Genes (6): CELSR3, NCAM1, NEGR1, RELN, SOX5, TSNARE1
